Paper: PMC6317918
Source: Rummagene, which extracts columns of genes from supplementary tables. Genes are given as human symbols even where the study used another organism, and not in the table's order.

Column: CAS-110-135-s003.doc-0-Gene_Symbol
Caption: were downregulated. The genes that were downregulated or upregulated by MORC2 are listed in **[Link]**  Click here for additional data file
Genes (129): ABCA1, ADM, AKR1C1, ALAD, ALDH2, ALDOC, APLP1, ARG2, ATRX, BCL3, BDKRB2, BHLHE40, BNIP3, BNIP3L, BTD, C1R, C1S, CA9, CASP1, CDKN1A, CFB, CHKB, COL3A1, COL7A1, CPD, CPE, CPM, CREM, CSPG5, CTSB, CTSF, DBNDD2, DPT, DUSP10, DUSP4, DUSP6, EDN2, EFNA1, EGLN3, ELK4, EREG, ETV5, FAP, FBN1, FN1, FUCA1, FZD10, GBE1, GDF15, GKN1, GPRC5C, HFE, HIVEP2, HK2, HOXA5, IDH2, IER3, IFI16, IGFBP7, IL13RA1, IL1R1, ITGA5, KCNJ12, KDM2A, KDM4B, KLF9, KRT17, KYNU, LAMB3, LARP6, LOX, LOXL2, MAFB, MAFF, MAP1B, MAP7, MCAM, MECOM, MMP2, MVP, NBL1, NDRG1, NFIL3, NID2, OSMR, OSTF1, PAPPA, PCSK1, PDK1, PDK3, PI3, PITPNM1, PLAGL1, PLOD2, POLD4, PTGS2, RAB31, RGL2, RNASE4, RNASET2, RTN2, RYR1, SCD, SERPINE2, SLC12A8, SLC1A1, SLC26A6, SLC2A3, SLC6A8, SMTN, SPAG4, SREBF1, ST8SIA4, STC1, STC2, SVIL, SYT17, TFEB, TFPI, TGM2, TLE2, TNFAIP6, TPBG, TSPAN8, ULK1, VCAN, VWA5A, WIPF1, ZNF292

Column: CAS-110-135-s004.doc-0-Gene_Symbol
Caption: were downregulated. The genes that were downregulated or upregulated by MORC2 are listed in **[Link]**  Click here for additional data file
Genes (55): ADGRG6, APBB2, AREG, ASAP1, BDNF, CCN2, CLIC3, CYP3A5, DAAM1, DCN, DDAH1, DKK1, EFEMP1, EFNB2, EIF3H, FABP5, FAT4, FKBP1A, GALNT7, GBP1, GPR37, GREM1, GSR, HOXC13, HPGD, HPSE, HSPA6, IFI44, IFIT1, IFIT3, IFRD1, IL18, ISG15, KITLG, MYBL1, NEBL, NXN, OLR1, PLCB4, POP1, PPP2R2B, PTGER4, RND3, SERP1, SERPINB5, SORL1, STK39, TAGLN, TNFSF10, TNNC1, TPD52, TPM1, ULK2, VGLL3, ZC3HAV1
